Paper: PMC11080236
Gene lists read by software from the paper's tables and supplementary files (Rummagene). Names were converted to human gene symbols, whatever the organism studied; row order is not kept.

Column: 13020_2024_940_MOESM1_ESM.docx-3-Common_genes
Genes (17): SMAD2, SMAD3, IRAK1, TRPV4, SIRT1, IL1A, CHRM3, AR, RELA, NFKB1, TGFB1, CYP2D6, BCHE, PARP1, CXCL10, PPARG, MAPK14

Column: 13020_2024_940_MOESM1_ESM.docx-3-Common_genes_1
Genes (17): AKT1, MCL1, RAF1, STAT1, IL2, LEP, CD274, CDK2, BCL2, MAPK1, RIPK1, IFNG, XIAP, CDK4, SRC, HSP90AA1, BCL2L1

Column: 13020_2024_940_MOESM1_ESM.docx-3-Common_genes_2
Genes (17): GSTM1, NOS2, ICAM1, HMOX1, PTGS1, BAX, DPP4, CYP3A4, AHR, PTGS2, ABCC1, GSTP1, ALOX5, CCNA2, CYP1B1, ESR2, CASP3

Column: 13020_2024_940_MOESM1_ESM.docx-3-Common_genes_3
Genes (17): PGR, CCND1, CCNB1, CDK1, BIRC5, SELE, VCAM1, AHSA1, TNF, EGFR, CDKN1A, NR1I2, CASP9, CD40LG, CASP7, MAPK8, SLPI

Column: 13020_2024_940_MOESM1_ESM.docx-3-Common_genes_4
Genes (17): ADRB2, TOP1, BMP2, NFKBIA, MAPK3, CASP8, AKR1B1, VEGFA, PCNA, MMP2, MET, MMP9, RB1, PTGES, MDM2, IL10, TOP2A

Column: 13020_2024_940_MOESM1_ESM.docx-3-Common_genes_5
Genes (17): COL1A1, IL1B, GJA1, CXCL2, FOS, IGF2, HIF1A, HSPA5, HSPB1, CRP, IGFBP3, F3, EGF, NQO1, ERBB3, E2F1, COL3A1

Column: 13020_2024_940_MOESM1_ESM.docx-3-Common_genes_6
Genes (17): PRKCA, SERPINE1, PLAU, ODC1, PPARA, PTEN, SOD1, MYC, NFE2L2, MPO, RASA1, NOS3, PON1, POR, PLAT, CCL2, PTGER3

Column: 13020_2024_940_MOESM1_ESM.docx-3-Common_genes_7
Genes (16): STAT3, CTNNB1, IKBKB, SOD3, RASSF1, CYP1A1, JUN, CAV1, PLA2G2A, TP53, CXCL8, CYP1A2, ERBB2, ABCG2, NCF1, CHEK2

Column: 13020_2024_940_MOESM1_ESM.docx-3-Common_genes_8
Genes (11): CDKN2A, IL6, CAT, IRF1, IL4, THBD, MMP3, CHUK, MMP1, ESR1, SPP1
